Gene lists read by software from the paper's tables and supplementary files (Rummagene). Names were converted to human gene symbols, whatever the organism studied; row order is not kept.

Genes (6): ATXN7, CCHCR1, CHRNA3, HLA-C, RERE, SMG6
Column: v1.xml-Table_3-Gene_Name

Paper: PMC6230505
